Source: Rummagene, which extracts columns of genes from supplementary tables. Genes are given as human symbols even where the study used another organism, and not in the table's order.

Genes (24): TRPM4, TRPM6, TRPM7, TRPC7, TRPM8, PKD2L2, TRPC1, TRPC4, PKD2, TRPA1, TRPV4, TRPC5, PKD2L1, TRPM3, TRPM2, TRPV2, TRPV6, TRPV5, TRPC3, TRPV1, TRPV3, TRPM1, TRPC6, TRPM5
Column: fimmu-03-00150.nxml--Subtype
Caption: et al., 1996, we refer to various excellent recent review articles (Venkatachalam and Montell, **2**)  Expression of TRP transcripts and proteins in mast cell modelsTRPC1MouseRatHumanTRPC2TRPC3TRPC4TRPC5TRPC6TRPC7TRPV1TRPV2TRPV3Not reportedTRPV4TRPV5TRPV6TRPM1TRPM2TRPM3TRPM4TRPM5TRPM6TRPM7TRPM8TRPA1TRPP1TRPP2TRPP3TRPML1TRPML2TRPML3

Genes (27): TRPC5, TRPA1, TRPM1, PKD2L1, TRPM4, TRPV3, TRPV6, MCOLN1, TRPV1, MCOLN2, TRPM8, TRPM3, MCOLN3, PKD1, TRPM7, TRPV4, TRPC6, TRPM2, TRPC4, PKD2, TRPV2, TRPC1, TRPM6, TRPC3, TRPC7, TRPM5, TRPV5
Column: fimmu-03-00150.nxml--Species

Paper: PMC3372879
